Paper: PMC3288064
Gene lists read by software from the paper's tables and supplementary files (Rummagene). Names were converted to human gene symbols, whatever the organism studied; row order is not kept.

Column: pone.0031987.s004.xls-Sheet1-Unnamed_1
Caption: Following the protocol outlined above, peptides identified by LC-MS/MS (Fig. 1C (see **Table S1**)  CK1δ and CK1ε proteomics Mass Spectrometry results. (XLS)  Click here for additional data file
Genes (20): APPBP2, FKBP5, CRY1, PER1, RAN, PER2, PHB2, SFXN1, RACK1, VDAC2, IRS4, STOX2, STUB1, RUVBL1, PTGES3, FKBP4, NONO, TP53, TBC1D4, STIP1

Column: pone.0031987.s004.xls-Sheet1-Unnamed_7
Caption: Following the protocol outlined above, peptides identified by LC-MS/MS (Fig. 1C (see **Table S1**)  CK1δ and CK1ε proteomics Mass Spectrometry results. (XLS)  Click here for additional data file
Genes (46): TLN1, NONO, VDAC2, STOX2, NUDC, CLIP1, VPS13B, RASAL2, UNC45A, LMNA, PER1, STOML2, LGALS7, KHSRP, CTTN, FGR, IVL, FAM110B, STIP1, DNAL4, PER2, RUVBL2, CYFIP1, FKBP4, PTGES3, FKBPL, DSP, DVL2, PPP2R1A, VPS35, RACK1, SERPINB4, FAM110A, STRAP, TBC1D4, CRY1, GAPVD1, RAN, TP53, SNX24, SACK1H, CSE1L, DDX3X, PPP6R3, CPNE1, PPA1
